Paper: PMC7430012
Gene lists read by software from the paper's tables and supplementary files (Rummagene). Names were converted to human gene symbols, whatever the organism studied; row order is not kept.

Column: 13046_2020_1653_MOESM8_ESM.docx-0-Symbol
Caption: 480 II (Roche). We evaluated expression of ERα (ESR1) and its downstream target genes, pS**2**  Additional file 8: Table S2. RT-qPCR analysis: primer sequences
Genes (5): AREG ESR1 PGR RPL22 TFF1
